Source: Rummagene, which extracts columns of genes from supplementary tables. Genes are given as human symbols even where the study used another organism, and not in the table's order.

Genes (5): PPARGC1B, SLC7A9, KANSL1L, IFT38, COPG1
Column: v1.xml-Table_3-UCSC_RefGene_Name

Genes (7): ATXN1, TWIST1, TNFAIP3, ZNF581, DNAAF5, TCP11, IFI44L
Column: v1.xml-Table_4-UCSC_RefGene_Name

Genes (5): DES, MSX1, SOX9, NFU1, NID2
Column: v1.xml-Table_5-UCSC_RefGene_Name

Paper: PMC5989724
